Paper: PMC9166869 (part 2 of 2)
Gene lists read by software from the paper's tables and supplementary files (Rummagene). Names were converted to human gene symbols, whatever the organism studied; row order is not kept.

Column: 18_2022_4355_MOESM3_ESM.xlsx-CCM3neg_vs_CCM3pos_mono-cult-Significantly_deregulated_genes_CCM3_negative_vs_CCM3_positive_in_mono-culture
Caption: Supplementary file3 (XLSX 764 KB)
Genes (1694): RAB3IL1 DHRS2 POSTN FZD2 ARHGAP27 KCNJ12 MPP4 PLEKHF1 LPXN UTRN PNMA2 THEM5 HYAL2 POPDC1 CRISPLD2 SHFL AQP3 RRM2 NEK11 ZNF726 MARCHF4 BIK NBEA SEMA3A GIMAP6 KLHL24 LRATD1 NAGS SDR42E1 APOL3 XAF1 SLC29A4 LRRC3 SKA1 ADGRB2 ZYG11A SLC2A10 TSPAN13 ANKRD44 TSPAN2 TNFRSF8 ADAMTS9 PCSK6 PARD6G CRACR2B ATP8A1 TUBA8 SORL1 GATA6 NRIP3 DISP2 CPE TRIM34 AQP1 TUBB2B PIP4K2C ZG16B KIF26B PGM5 VWDE IRS2 CLIP3 SLC6A9 CD274 CABP4 CFD OAS1 SLC1A4 CECR2 PDIA2 SDC3 TUBG1 SCNN1A KLF8 FAS GPRC5D PARD6A DSEL TMEM200A BCL2 DNAAF11 CCNJL IL16 PMM1 GALNT16 SSPN IRF1 DOCK11 SPINT2 ACAD11 POU4F1 WARS1 GALNT12 MTARC2 SLC8B1 CD83 TRIM25 SV2A ZC4H2 NLRP2 CXCL2 FAM78B C19orf33 ALOX5AP B3GNT9 PLEKHA4 ZNF219 OCIAD2 DYNC2H1 KCNK6 AMTN FAM110A PKDCC KCNG1 ADAMTS4 PDE7B SLITRK4 RAB3IP GDF6 CDCP1 SIAE CXADR DNM1 SLCO2A1 B2M GOLGA7B VWCE SAT1 GDPGP1 SYP BIRC5 TMT1A SH2D2A JPH4 UNC13A ATF7IP2 EHHADH MELK EPB41L3 EDA DOCK2 ROBO1 SDK1 ITGB2 FAM111A TMEM52 OAZ3 PTPRS BEGAIN DIRAS1 TOX2 UNC13D SAMD13 TNFSF10 E2F1 CORIN PNPLA4 SCAMP5 RGL3 NPR1 FIGN TMEM163 TSPEAR KANK3 TOM1L1 SHROOM3 GIMAP7 ZC2HC1C SPINT1 CCDC152 ASPHD1 COL12A1 CALCOCO1 PTGS2 LRRC17 RAB11FIP1 SPC25 FMOD DPYD VWA5A MGARP KAT2B HAS3 PARD6B S100A1 KRT7 IFITM3 MMP19 GRIK4 SERPINE1 SEZ6L2 CADM3 BEND6 ZNF471 PSMB8 FGFR3 ACE KISS1 LIN7B XG ICAM5 MROH8 COL4A1 DIP2C KCNMB4 PAX8 TSC22D3 SMTN C1QTNF6 CFP TMEM38A ANKHD1-EIF4EBP3 CXXC5 SOX13 MST1R UCP2 TEK SERPINB2 FAM167A ACSL5 ITSN1 NUDT17 TMIE TFPI2 SMOC1 ARHGEF3 FANCB C6orf141 SLC9A7 PSORS1C1 FAM81A ENC1 CHRNA7 HOXA3 STC1 WNT10B PLA2G4A SPOCK1 NHERF2 GPRIN1 PHTF2 MCM8 PRKG1 TAPBPL IL33R DCBLD1 PDE4A LYVE1 ORAI3 FUT4 ZNF239 AKR1C3 COL6A2 SIGLEC16 TMEM121B S100A6 FAM167B CDK14 WHRN MSX1 SLC4A3 FLT4 CREB5 PLPP7 TFF3 TSHZ3 SPRY4 CASP1 SALL2 SYTL1 N4BP2L1 CHSY3 NRXN3 EMCN RASSF2 ITGA1 CCDC85A NHSL3 SSBP2 DLL3 MME RGS7 MYCBPAP CDH4 SPTA1 STAC LACC1 CST4 FBP1 NCF2 MINDY4 CST1 ANKRD1 PTPRE OVGP1 DPEP2 MYOZ2 DIO2 CES4A LHX6 SLIT3 FRMD3 PTPRM GPR85 SORBS2 GMFG CEP70 SLC30A4 MAGEE1 TLNRD1 GIMAP4 POLR1G CRISPLD1 EPN3 ARHGAP33 EID3 SLC16A9 TRIM22 SHROOM4 EDIL3 MPP2 MLLT11 CCDC68 PHF11 ABCC3 RANGAP1 FLI1 IFIT2 ZFP36 PCDHGA10 TNFRSF12A IFITM1 KLF11 GDPD5 SESN1 TNXB S1PR3 LBH EFNB1 SH2D1B ADGRL1 DZIP1L PANX2 SLC46A3 CSRP2 APLNR ERFE CAP2 CTSS GPR68 CXCL5 VSIR SLC22A17 HOXB8 INPP4B ZNF185 INSYN2B LTF LPCAT1 FER1L6 CYP27A1 TUBA1A SAPCD2 MYBL2 AURKB PEX11G ERCC6L CORO1A PLLP ACER2 H2BC21 ADISSP SLC15A3 DHRS9 DNAI4 RNFT2 DCLK1 USHBP1 MYLK STAMBPL1 KLF15 SEMA4F BCAS4 KIF26A PDXP MT2A KCNS1 IPPK CST2 PROS1 SH2D3C DCHS1 CYBA NRG1 PRKAA2 DLG5 ADRA1B KCTD16 NYAP1 ST8SIA6 AGPAT2 GLIS3 RAMP2 DAW1 UBE2S MATK VPS37D IFIT3 HMCN1 NUTM2A KRT8 GLDC CARHSP1 TXLNB RAB11A LGALS3 RENBP ZNF503 RHOD FBXL16 SCNN1D MEGF11 PDGFRL GPC2 USP2 AFAP1L1 PDE4D PKP2 RNF144A FZD1 TGFBI ECHDC3 ALDH1A1 STK32C TMEM47 ZNF594 AOX1 FAM110D SEMA6D CXCL6 ATG9B KLF2 MEF2C ASNS TUB PCSK5 PLAC8 KCTD12 CCDC85C SPINK5 GPR37 ROBO2 LYPD5 EFNA1 PLAT THBS2 GIMAP1 TSPAN7 SMKR1 DNAJC12 PPP1R13B GPAT3 SULT1A1 NBPF4 CDKN1C BPGM ARSG TMC7 CSRNP1 TUBA4A TMTC2 INHBA OAF CLTCL1 MAP2 INMT CASTOR1 BATF2 MAP1A TMSB15B PDE3B MOV10L1 GBP4 DLC1 GIPC2 MYO5C PTPRU SOX8 WNT9A SLC7A8 GFOD1 SLC1A5 KCNMA1 CCDC13 ADAMTS10 PAIP2B ZNF665 TNS2 LAMC2 KRT80 GDF7 ICAM1 TENT5C FOXA1 HHAT SCML1 PDE1C RNASE1 SHISA3 FOS TNFRSF19 CACNA2D2 TPD52L1 RAPGEF4 E2F7 ARL9 KCNN3 CHPF HLA-DMA TFAP2E ZNF365 RIPK3 OLFML2B MATN3 RIMS1 DRAXIN HLA-C FCHO2 LRATD2 ZNF347 MAPRE3 ADAMTS17 COL5A1 PALLD CKS2 FIG4 TRIM2 NRK PAQR8 TSPAN12 CERT1 PBX1 MDGA1 DCBLD2 COPZ2 IQGAP2 ENPP1 CAMK2D TENT5A BRSK2 TSPAN9 KCNIP3 KITLG ALDH3B1 DNAJC22 MYOM3 TM4SF1 SCUBE1 MTLN BTN3A2 SULT1A2 LIMS2 PSAT1 HOMER2 TIGD7 IFIH1 FGF2 RNF152 MLPH LPAR6 GCNT1 SCARA3 ISL1 H2AC6 EXO1 LIMCH1 CORO6 ZNF785 HYAL3 SLC14A1 FBN2 CELSR2 LPAR5 PLCB2 MT1A ARHGEF25 RAET1E TMEM150C CCM2L TTLL7 NAALADL2 ABLIM2 HTR1B CDH2 GNA14 ITM2C CLMN NDRG1 WDR45 TGM4 MATCAP2 VWA1 PCDHB14 TNNT1 RORA SEMA4B CCDC134 FAP GGT7 PFKFB3 TNFRSF14 DPYSL3 PIK3C2B CFI SLC22A23 STING1 DEPDC7 WNT3 NRP1 ULBP2 GALNT18 ASB1 MPZL2 SMAD7 SLC7A14 LOXL1 RBPMS2 PDK4 ZNF541 RASA4 RAB36 RNF125 C11orf91 PITPNM1 MYRIP TLR1 PPP2R3B SDC2 CIB2 TTC9 NXPH3 SDC1 IFITM2 ISG20 VAT1L LYZ HBEGF ZNF853 RNF24 SLC7A11 IRAG1 ZDHHC23 ABLIM3 ACSS1 GIPC3 CRACD SLC44A5 ARHGAP30 CDH11 CALML4 CDHR1 CD79B TENT5B EME1 SULF2 SHC2 MELTF QPCT DIPK2B RESF1 RIMS2 ATOH8 FILIP1 ZNF462 RAB40A DGKA CAND2 UBE2C COCH PTK2B SH2D5 ARHGEF40 GLI2 TSPAN18 PDE6G TTC39A CDH12 CRTAC1 NOVA2 RNF121 GPR162 YIPF5 POFUT2 PVR NKAIN1 PCSK9 UCN CXCR4 TNFSF15 KCNG3 GABRP ADAM12 AGMO ADRB2 KIAA0825 DENND2D P2RY2 FAXC CD109 GALNT2 PRSS12 ADM2 PCDHGA12 BAMBI ASB14 TMEM140 RSPO3 AHRR TCIM TRIP13 CSGALNACT1 IRF6 TBXA2R P4HA3 GRK5 SLC39A8 SH3BP5 RILPL2 RP1L1 H2AC11 MAF KSR2 OAS2 FST CDC45 ALS2CL ZNF695 CD53 PFKP NID1 ATP8B2 ATL1 TSC22D1 PCDHGB7 PSMC3IP CCL20 PAPPA SNAI2 CPA4 DHH TP53INP1 NOG CFB UBA7 ABI3 PTP4A3 MITF LRRC8E RNF150 FAM3D ITGAV CNTNAP3 CIMAP1B MN1 ELOVL4 PRDM8 ADGRA2 TAP1 TMEM37 FOXO3 ARMH4 FOXL1 SHANK1 THSD1 ZNF175 PXYLP1 SLC12A6 MCTP1 WNT7A FSBP DACT3 LRRC4 NINL CCDC146 SLC8A1 PDE5A RAB13 GBX2 MFAP2 DPF1 ZMAT1 HDAC9 ABCB1 NEBL BMERB1 BCL2L12 MANBA HOPX FSD1 GABBR1 PKP3 IL6R ANG PPFIA3 CAMK1D NR5A2 ARHGAP44 CYYR1 IGFBP5 BMF AIF1L MAPK13 IGSF3 GNGT2 ACRBP SPRY3 GPAT2 RAI2 ACOX2 NEIL1 PTTG1 GLIPR1 EPCAM MLANA KLHL13 PIEZO2 CPXM1 CHST3 HID1 EPB41L5 TLL1 BDNF HCRTR1 MOK CD33 ZNF366 PCDHGA7 NOTCH3 SCHIP1 IER5 DNASE1L3 FN1 IL1A LDB2 DDX60 SYT9 NDN ENTPD7 RIMS3 ADCY7 EPB41L4A PARP14 GSTM2 CARD14 RFX2 SERPINB1 CYP3A5 NALF1 CLYBL SNN NKX3-1 ANGPT2 RNF145 PLCD3 SNX32 ELMO1 BHLHE41 PPL LRRC61 PLAAT4 LINGO1 GADD45B LEPR CD59 PINLYP NOS3 KLF9 HHIP GNAL VDR EFNB3 GRK3 SACK1H NOXA1 NRN1 FAM107A FBLN5 PODXL AUTS2 ASPNAT LOXL4 ADAMTS18 PLAC9 COL9A3 TMEM45A RFX3 RIPOR2 GADD45G RAB3C CFAP161 MYO7B BLK SHC3 EPOR CABLES1 SECTM1 DNAJC5G RAPGEF5 MTMR11 WNK4 ARHGEF4 ZNF630 SPAG16 ZNF750 KLF4 FOSB BTG2 CYB561 DDX60L SH3TC2 ARSI LRRTM2 MFSD2A COL8A2 MAST1 BCKDHB WDR86 AK4 CPS1 RND2 LAYN MOB3B MKNK2 NUPR1 TMEM156 GMPR P2RY1 CD55 WNT2B POPDC3 HSPA4L ATP1A3 CATSPER1 SAMD9 MRC2 LYRM1 SIK1 ALPK3 ITGA6 NID2 RAB3A KIF21A WDR62 TCF7L1 NT5E ADGRF5 PARP9 ACCS CEBPD PLXNA4 NAV3 MGST2 PDE3A HLA-B CCDC3 MAPK8IP1 ZNF568 TM7SF2 HOXB9 KDR LOXL2 SLC52A3 MT1G GUK1 GPRC5A BMP4 CRP LRIG1 RHOF PRRX2 ANGPTL4 CGN CCNA1 THSD7A HLA-F CC2D2A PHGDH CREBRF FBLN7 CD47 TRERF1 C12orf75 AK9 CKB ZSWIM5 REEP2 PTPN22 PLPP3 APOL4 PPM1H HES4 PLEKHA6 GBA2 SPDL1 RAB3B GIMAP2 MYBL1 SMAD6 TMEM82 MALL BATF3 PTPN13 SLC7A2 RCOR2 ANK1 VGF ZNF516 PLA2G5 CERKL TPM1 NF2 EBF4 CRNN DKK3 SPC24 EPB41L4B GSAP CCND2 BASP1 SERPINE2 DUSP9 TOX F2RL1 CA13 TBXAS1 BTN3A1 BGN RPH3AL RHOBTB3 IFI27L2 FREM3 UBASH3B KCNS3 ZFYVE28 ITGA4 BMP2 IL3RA APOL1 CD34 PCDH12 MYADM TMCO4 MXRA8 DPF3 HEY2 ABRAXAS1 PHF19 BMI1 KIF19 LITAF FLT3LG PDGFC ETV7 VCAM1 NR2F1 ST6GALNAC1 GSN ELOVL6 PCSK1 LAMP3 STARD4 EGR1 MYO7A GTF2IRD2B KIT RGS5 KCNA6 RASL10A GCOM1 CMKLR2 PHLDB2 PLD1 CD40 HOXA4 PDE2A ITGB4 MICAL2 FAM163A JDP2 ANGPT1 S1PR1 TMEM71 CHST1 PTH1R MAOA CXCL8 CHST6 AMH ADAMTS12 ELL2 ITGA3 GTSE1 DYNLT5 LMCD1 H2AC20 S100A4 MR1 TLR3 LCN6 NCAPH HYI UBE2L6 ANO1 EPHA5 MYL9 NLGN1 RHPN2 RNF212 SNAI1 LTB KIF12 CHRNA6 INTS6L ST6GALNAC3 TMCC2 SLC44A4 TMEM273 HEY1 SALL4 PPM1F ABCA1 SULT1E1 PRR16 CLIC2 SEMA3G RASGRP3 MERTK SELPLG FGFR4 HSD3B7 CDC20 ZNF253 THBD TRABD2B SPOCD1 TAGLN ODAD2 SLC25A34 CAVIN2 ZNF93 EFR3B COL4A6 ETNK2 GIMAP8 KLHDC1 PLEKHA5 H2BC15 CCBE1 CALCRL BEX1 LMO7 LRRC32 GSDMC CPNE7 RBP5 OBSL1 PLSCR3 HLA-G ALDH1A2 ZNF43 SYNE3 EVA1A SSTR5 BDH1 CFAP97 LMO2 H2BC5 CCNB1 TSPAN1 NTN1 EBI3 CLDN1 DTX3L CEND1 MMP1 SLC27A3 TNFSF12 HSD17B2 A2M SLC16A6 PLOD2 PLPPR3 SERPIND1 CYP2U1 JAK3 CCDC81 PSTPIP2 GOT1 LARGE1 MAN1A1 DPP4 CCDC136 SPAG1 SP8 GREB1L NMNAT2 TM4SF18 SPHK1 FAM107B ARHGEF37 DNAAF3 GALNT10 SH2D4A EIF4EBP3 HBQ1 PI16 APOBEC3D FAM221A ATP7A ANXA3 PATJ TRIM54 B4GALT5 MMP17 CLCN4 LPCAT4 AMPH MAP9 ZNF703 ARMCX2 ACTN2 CARD11 BMPR1A TCEA3 ARHGAP32 MARCHF9 SPAG5 CEP72 KLK1 SLC6A15 PSMB10 TNFSF9 PRSS3 CHST15 GRB14 SNRPN PPM1K TFEC TUBB2A GABBR2 MAFB APBA1 TP53I11 EPHA4 MMP25 ANKRD24 ADRA1D C2CD4D SLC12A8 ADGRL2 LYPD1 ABCA8 SLC45A4 CAMK2N1 TCN2 NACAD SYNGR1 TUBB4B LAMC3 JHY IFI16 NDRG3 SH3RF2 DST TMEM35A SLC12A2 TARBP1 GAS2 ZNF519 FZD3 DGCR6 ST3GAL5 HEG1 RUNX1T1 CEACAM1 WRAP53 PLEKHG1 ZFP28 RHOU BTN3A3 ZNF525 SGCE ULBP3 LTBP1 MST1 TLE2 CCDC74A APOB SHISA2 FCGR2A PCDH10 IQGAP3 ULBP1 TCF7 SSTR1 NEXN GIMAP5 APCDD1L NEB ARHGEF16 GLIS1 SEMA3B MYLK4 ACP5 REPS2 VCAN EPS8L2 KIF5A ITGB3 SLC25A21 MMP10 FBLL1 S100A3 ACAP1 BEX4 SPEF2 SH3KBP1 PLA2R1 NPAS1 ABCA6 CTSH DLL1 EDA2R NIPAL3 NOTCH4 ZNF467 GPR137C KAZN TNIK ANO4 HS3ST1 FMN2 LTBP2 GCH1 SEPTIN1 PIMREG MBOAT2 TNFRSF25 LRRC75A MEF2A DMD NPTXR LRG1 PLCL2 APOL6 FGF5 DBF4B ADPRHL1 DOC2B EMP2 SAMD9L SPNS2 TMEM200C SRRM3 ARC TECPR1 TMEM117 HJURP SDSL NEDD4L MACROD1 SIGLEC11 TNFAIP2 SH3BP4 CASP8 VWF APLP1 CCDC69 COX7A1 ESPN CRMP1 ITPR3 HYAL1 F11R HERC6 ASS1 CD14 GPR17 SFMBT1 TMEM229B SELL PPP1R16B HSBP1L1 ZNF436 SHF CTHRC1 HOXA13 ABTB2 PLA2G6 SPRY1 GP6 NCOA2 DRC7 KCNN4 RTN4 KREMEN1 GPC1 NUDT7 ADRB1 ZBTB46 OSBP2 SPTLC2 KCNQ5 NMI MT1F IFI27 IGSF8 CMKLR1 STARD8 CD163L1 DIAPH3 MAL2 PLEKHA2 PMEPA1 MCM10 RELN FSTL3 EML6 DUSP10 IQCK CARMIL2 SPECC1 MUC1 MYEOV C21orf91 CCDC9B NIPAL2 NQO1 BFSP1 KBTBD11 CFAP251 RGS20 STC2 MSANTD3 PPP1R14A GAREM1 ANO2 TPBG ZFP92 LGALS3BP AKR1C1 LRRC2 MSX2 MGAT5B BACH2 ARHGDIG KLF3 DKK1 AKAP19 MYL4 C1QTNF1 S1PR4 GREM1 E2F8 GBP2 STK26 A4GALT RUNX1 C1orf115 EVI2A ADAM11 CCL2 SLC7A5 F2RL2 CARMIL1 AURKA TRAF1 JUNB HLA-E PRPS2 DGAT2 ACTA2 SIX2 EPHX4 TCP11L2 TRIM69 SOX17 LRCH2 ABCG2 GJC2 C1QL1 GCKR GOLGA8A TRO IL33 PXDN PKD1L1 TBC1D15 NOSTRIN DYSF RND1 LCP2 LRP1 ARHGAP4 PDE6B SARM1 PIK3C2A ADCY4 CNKSR3 SEPTIN5 CADM4 ASB13 B4GALNT1 MEST INKA1 IL6 NNAT KATNAL2 ADPRH RTN4R AVPR2 ELFN2 KIF18B FBN1 APOBEC3C TEAD3 GALNT14 LRRCC1 B4GALNT4 UBD PTGS1 OSMR FTCDNL1 PODN IGFBP6 ASRGL1 SLC2A11 ZDHHC11 B3GNT8 RNASE6 ARRB1 MYOM2 C3orf18 NRCAM TMEM240 AKR1C2 NBPF3 PCDH7 ID1 C19orf73 NT5DC1 ID3 GALNT15 EFNA2 P3H2 SLC35G1 PAK1 FOXC2 STON1 ISOC1 HIPK3 MYO15B TERT ZNF277 DTX3 MPV17L IRF2BPL DGLUCY LRRC7 ZCCHC2 ZCCHC18 CLU EHBP1L1 NGEF ATG16L2 NOVA1 LGALS9 SAMD14 PLA1A CLEC12B IER5L SP6 CAV1 TBC1D2 NUTM2D DSE C2CD4C DENND6B GPR160 CTSL B3GALNT1 C19orf81 MFSD6 ZC3H6 TPPP3 KCNAB3 PXDC1 F2RL3 ECM1 SMO NSG1 CELF2 FAM174B GRAMD2B KBTBD8 ARHGAP28 ZNF438 ROPN1L DNAH2 DTX4 TRNP1 SH3BP1 TMEM106A PDZD2 PPP2R2C ST8SIA4 ZNF737 DEPTOR FCN3 DRC12 ABCA3 MB21D2 RHPN1 INA CD69 THSD4 BST2 MINDY2 CD70 CLDND2 SPMIP8 PSMB9 ZNF704 GPR132 CENPI PIK3CG BST1 PTPRR EXOC3L1 ERC2 VSIG1 SQOR TGFB2 ARL11 STPG1 MYO1B FAM89A ITM2B C1orf198 FOXF1 NFATC2 NUDT6 EMILIN3 MGAT4A NINJ2 PLPP4 TRPC4 ARL4C FZD8 SGK1 KDELR3 SKAP1 HSPA12B PTK7 OTOGL DDX39A CCDC190 MTARC1 PER3 TMOD1 SFRP1 GCK DTNA CRACDL PTPRN2 PKP1 ME3 NT5DC2 VAMP8 AMN IGSF23 HSPB8 NEGR1 ITGA10 SSC4D FRMD5 PURG NOL4L GPRC5B ADAM15 SYT7 FEN1 PABPC4L FES

Column: 18_2022_4355_MOESM3_ESM.xlsx-CCM3neg_vs_CCM3pos_mono-cult-Unnamed_10
Caption: Supplementary file3 (XLSX 764 KB)
Genes (1697): CELSR2 RILPL2 CASTOR1 MRC2 EPB41L5 CRACDL TRNP1 DHH RHOD CHST6 THSD4 IFITM1 PLPP7 PARD6G TSPEAR APCDD1L SHISA2 PHGDH TMEM35A CPA4 DIAPH3 RNF145 PAIP2B APOB BST2 B4GALNT1 PLAT STPG1 DOCK2 POU4F1 TBC1D15 DGLUCY SLITRK4 HS3ST1 KIF26A MITF DCBLD1 NHERF2 MANBA ARHGAP44 TSHZ3 CD69 TOM1L1 SMTN CRP CRTAC1 KCNA6 EPHX4 ZC2HC1C CARD14 RGS20 DPYD CREBRF CCDC3 TAGLN NCAPH PLPP3 DENND6B NXPH3 COCH CRISPLD2 NOTCH3 THSD7A DISP2 CSRNP1 SMO RIPK3 INPP4B SLC46A3 GIPC3 CREB5 SALL4 PDGFC KCNIP3 MYO15B KCTD16 FCHO2 SPOCD1 AK4 ITGAV PIEZO2 TIGD7 ERCC6L SLC15A3 MPP4 RFLNA RASSF2 VGF ITGB4 NPAS1 FZD1 BHLHE41 PLEKHG1 LRRC7 TCIM EPHA4 CXXC5 MT1F NYAP1 PHTF2 PPP1R13B CRACR2B KCNJ12 CARHSP1 FAM167B LIMS2 ICAM5 VAT1L C2CD4D NDN TGFBI SNN SH2D5 C19orf73 TUBG1 TMEM163 TMT1A HFE GALNT14 C6orf141 NRCAM MYO7A KCTD12 CEP70 FLI1 SPEF2 GLIPR1 B3GNT9 KIAA0825 ZNF704 HSBP1L1 SLC12A2 CADM4 LMO2 CLIP3 EPB41L4A SLC44A4 PRPS2 IFI16 APOBEC3C SP8 KATNAL2 PRKG1 NALF1 NBPF4 TMEM45A CASP1 TM4SF18 SSC4D ID1 APOL6 LTF JAK3 GABRP ITGA6 CD55 ENC1 ELOVL4 NRXN3 TUBB4B CHST1 MINDY2 FAXC EGR1 GRB14 RGS5 SEMA3G HMCN1 SALL2 S1PR1 LOXL1 GPR160 ITGB2 PXDN FRMD5 DTX3 PITPNM1 HYAL2 ATF7IP2 PIMREG RBPMS2 TAP1 ANXA3 NOXA1 BCL2 E2F7 PPM1F NF2 EPOR NOL4L FAM3D SPAG5 PCDHGB7 SH2D1B DCHS1 PRRX2 HLA-F INMT VCAM1 CD274 ZNF853 CYP2U1 SCHIP1 ZSWIM5 KIF5A C11orf91 DPYSL3 INHBA CABLES1 PCDH10 PABPC4L TMCC2 NINJ2 PSAT1 KRT80 KBTBD8 TMEM156 KCNS3 ADPRH TMEM47 KLHL13 NOVA1 UBE2C ATP7A PLAC9 NEIL1 MTMR11 PDIA2 C1QTNF6 MDGA1 ZNF43 B3GNT8 HOMER2 TNFRSF8 HHIP ADM2 TGM4 CCL2 HSPA12B LHX6 ALDH3B1 CC2D2A CXCL5 ADAMTS17 TUBB2A PLA2G4A FIG4 CTSL TMEM229B TUBA4A LBH CFP C19orf33 AURKA C1QL1 MARCHF9 INTS6L EDA TMEM38A FOSB FAM81A WNT10B ACSL5 PDK4 EDIL3 ULBP1 IER5 LPCAT4 PCDH7 ATP1A3 ASB14 MACROD1 TMOD1 MTARC1 SPHK1 CNKSR3 NAGS UBASH3B SERPINE2 MGST2 FAM221A NCF2 OSBP2 CABP4 MYBL1 GCK CTHRC1 IGFBP5 ASPHD1 BMP4 PTTG1 HYAL1 NMI TENT5C DNAAF3 NEBL RAPGEF4 PXYLP1 MFSD6 ELOVL6 GIMAP7 ZNF436 NDRG1 ACCS JPH4 COL5A1 GALNT15 KLF3 TFF3 ASB1 PODXL BDNF MAGEE1 GIMAP2 THBS2 APLP1 NIPAL2 LYVE1 GADD45G ADRA1D CXCL2 MCM8 PODN GRAMD2B TUB OAS2 SYT7 SPTA1 ARHGAP28 SH3BP1 NQO1 TMIE SPINT2 AKAP19 PIK3CG VPS37D ADPRHL1 VDR SMAD7 PRKAA2 ATG16L2 AVPR2 MST1R DSE GAREM1 MAP9 SEMA3A AKR1C1 ZFYVE28 B2M DNAH2 C1orf198 ZNF737 CCDC9B BATF3 CD14 MALL WNT3 PAK1 ARHGEF3 ZNF467 GUK1 PRDM8 SIGLEC11 HSPA4L BPGM CCNA1 MAST1 LAMC3 EPS8L2 CALCRL ADAM11 LTBP1 PLCB2 GMPR FES RASGRP3 ACAP1 GALNT12 A2M OAZ3 DYNLT5 ZNF630 BEND6 GPRC5B GPRC5A TPM1 CRACD PPP2R3B PATJ PDE7B HSD3B7 RESF1 GPR162 SHANK1 FN1 PGM5 MYLK4 SSBP2 TMEM71 RAB13 NAV3 SFRP1 KLK1 LIMCH1 GPR37 LPAR6 PDXP SGCE BGN SEMA4B ADGRL2 SPINT1 KIF21A SAMD9L GALNT18 SH3RF2 FOXC2 GBA2 LINGO1 PKD1L1 TMSB15B ARRB1 ISL1 AIF1L ERC2 PKP3 RIMS3 LAYN ZFP92 RNF144A FAP DGCR6 NMNAT2 MROH8 FAM167A RNF150 ANGPT1 PDE3A KLF9 SPINK5 PPP2R2C P2RY2 FAM78B CDK14 WHRN RNF152 UBE2S WARS1 MYBL2 B3GALNT1 TECPR1 CCDC146 PIK3C2A SLC25A21 DLL3 PSMB9 MAPK13 IL3RA ARHGAP4 SERPIND1 GATA6 FREM3 PDE6B MYO5C GIMAP6 DNAI4 MYL9 CFAP251 CORO1A PAPPA BDH1 HJURP FZD2 MAPK8IP1 PDE4A SIX2 HTR1B KCNQ5 LRG1 PTPRN2 FSD1 SLC25A34 PCDH12 EMCN RFX2 TUBA8 STAC EID3 CD34 AGPAT2 ZNF239 GAS2 MSX1 RORA HEY2 LACC1 USP2 KDELR3 AURKB ZNF471 CRMP1 SLC39A8 ULBP2 PPM1K SULT1A2 MYOZ2 KISS1 RHOBTB3 ETV7 ACRBP ZMAT1 RUNX1T1 SV2A COPZ2 MAP1A SCML1 NRIP3 CLDN1 PFKP VWF SLC30A4 GIMAP4 GPAT3 BAMBI CCNB1 DIPK2B RNF24 SOX8 INKA1 ADISSP TRIP13 GALNT10 F2RL2 BTN3A1 FBP1 CORO6 FANCB CORIN SERPINB1 RAB3IP PARP14 EPB41L3 DUSP9 ATG9B TUBA1A TRAF1 PPM1H CCND2 MARCHF4 PHF11 DAW1 ACTA2 ADAM12 DPEP2 NOG CAMK2N1 ENTPD7 SLC7A2 GABBR2 SAMD13 SORBS2 TMC7 PDE6G ARC NNAT TLNRD1 SCNN1A PLCD3 REPS2 CAMK2D LRRC3 NACAD CCM2L IL33R KBTBD11 FSTL3 PCDHB14 REEP2 PDE3B PI16 ABCA8 ARHGAP33 CERKL TNXB DDX39A ANGPT2 STC2 OSMR TP53I11 OLFML2B DTNA ADGRA2 LPXN CDH11 PTK2B PDGFRL HEY1 NHSL3 ASNS CYB561 ADRB2 RNFT2 HIPK3 TM4SF1 RAB11A PMM1 FGF2 PLA2R1 CST4 BMPR1A TRIM25 PDE1C LRRC75A ADGRB2 ITGA3 PTGS1 LIN7B TMEM117 COL9A3 LOXL2 B4GALT5 UCP2 IER5L DOC2B CCDC85C OVGP1 TMEM52 JHY NKAIN1 COL8A2 RAMP2 PPP1R14A TMEM37 CXCR4 HLA-DMA TCEA3 ZNF568 SDC1 SPDL1 HES4 MR1 GSAP PRR16 CD163L1 TBC1D2 ZNF541 MT2A E2F8 MAN1A1 IGFBP6 IFI27L2 F2RL3 KIT ACTN2 PBX1 FZD8 PALLD PARP9 LRRC4 SLC44A5 SDSL TLL1 FBN1 SLC12A8 AGMO GLIS3 APBA1 ZNF703 COL4A6 CLTCL1 CLEC12B CATSPER1 ZNF726 PLEKHA5 GRIK4 ASS1 VWA5A DCLK1 MCM10 SHISA3 ANKRD1 GBP4 ANKHD1-EIF4EBP3 MYEOV BMI1 GNGT2 CLYBL MTARC2 EML6 ABLIM2 SIGLEC16 ADRA1B PPL NLRP2 TM7SF2 ARL4C GALNT2 PIK3C2B MAOA ZNF93 SCNN1D NRK MXRA8 SLC7A14 AMPH IQGAP2 ZNF175 RRM2 NLGN1 NT5DC1 APLNR HLA-C PEX11G SLC16A6 PNPLA4 STING1 CIB2 NRP1 MEGF11 LRRC2 GPC2 SLC14A1 F2RL1 TMEM200A NBPF3 SYT9 SLC8B1 VCAN MYOM3 FMN2 LCP2 CARMIL2 FCGR2A ADAM15 H2BC15 CCDC190 TMCO4 H2BC5 PLEKHF1 PSTPIP2 SHF SDK1 MELK MMP25 OBSL1 ACP5 SPAG16 PCSK1 BIK BMP2 IRF1 FAS BMF HLA-G CELF2 NPR1 LRIG1 BTN3A3 KLHL24 SLC2A11 SPOCK1 ADAMTS18 TGFB2 PTPN13 GPC1 CXCL8 ADCY7 AK9 CAVIN2 ZNF366 IL16 STON1 MBOAT2 NKX3-1 ZDHHC23 GCKR SSTR1 KLF11 PDE4D MFSD2A ITGA4 KRT8 WDR86 PAQR8 SULF2 PHF19 NBEA TAPBPL AKR1C3 MOB3B RND2 TRO APOL3 PCDHGA7 PRSS12 ISG20 CST2 TCP11L2 ZNF438 ZNF503 EME1 LAMP3 MLLT11 FST PXDC1 LRRC32 PTP4A3 HOPX ZNF347 GPR68 ARSI CEND1 ITM2C ATP8B2 RAB3A PLSCR3 IFIT2 MMP17 TTC9 TNFSF12 ZNF365 LRATD1 ETNK2 ID3 KCNN3 GRK5 TRIM2 ZNF525 GOLGA8A BIRC5 CSGALNACT1 TCF7 GOT1 ADGRF5 ZNF277 IFI27 MYRIP NUTM2D ARHGEF40 ZYG11A VAMP8 PDE5A RAB3C FOXF1 B4GALNT4 PSMB8 RIPOR2 PURG ELMO1 TARBP1 DUSP10 DKK1 GSTM2 GRK3 ACAD11 FBN2 SH2D2A DDX60 SH3KBP1 FOXA1 SNAI2 MAP2 KCNAB3 KCNS1 PLAAT4 TBXA2R SELL SMOC1 GIPC2 GMFG BTN3A2 MEF2C CAV1 FUT4 C1orf115 TMEM82 PER3 PDE2A KLF15 DCBLD2 RAB36 CHRNA7 NRN1 FAM174B ULBP3 ITPR3 ABCA3 SEMA4F TPPP3 FAM107B SIK1 SLC22A17 SHFL ADAMTS4 ANO4 TNFRSF25 GCNT1 SESN1 PANX2 ANO1 SP6 RHOF TXLNB PLEKHA6 EBF4 XAF1 MPZL2 IGSF3 KSR2 MPP2 RNASE6 MICAL2 PSORS1C1 HHAT SHROOM3 FAM107A LTB TNS2 ESPN IFITM3 CSRP2 PIP4K2C NOS3 TNFSF9 NR2F1 SULT1A1 CGN SH3TC2 SLC6A9 APOL1 ME3 CYBA PLEKHA4 CST1 COL6A2 CLMN PTPN22 TFPI2 MTLN DIO2 ODAD2 TSPAN2 TUBB2B CD40 EFNA1 KIF18B SSTR5 HSD17B2 LDB2 LYPD5 GDF7 SLCO2A1 WDR45 CXCL6 NPTXR SPC24 CCDC69 PTH1R CD79B RPH3AL ZFP28 SKAP1 DIRAS1 DRC12 DST KITLG GSDMC MOK RGL3 GFOD1 TSPAN9 TENT5A RHOU PNMA2 ZG16B INA PDZD2 RFX3 IRAG1 BEX4 PARD6B GPR137C POLR1G CLDND2 TENT5B MKNK2 ATL1 H2AC6 LYRM1 ARHGEF25 IL1A TSPAN18 OAF ARHGAP30 MYL4 CDCP1 ANKRD24 SERPINB2 GBP2 STARD4 COX7A1 UTRN NGEF PVR TNIK ZNF695 TRIM34 TRABD2B TRIM22 S1PR3 GTSE1 DKK3 SLC16A9 DSEL PAX8 RNF125 TEAD3 DYNC2H1 PARD6A ADAMTS12 TBXAS1 CRISPLD1 SACK1H HYI GLI2 DNM1 NEK11 MSANTD3 ZNF665 PCSK6 BASP1 GIMAP8 SLC7A8 CDHR1 ADCY4 LPAR5 ZNF750 ERFE PLLP IPPK CADM3 PKDCC SLC1A4 THEM5 CFAP97 SPECC1 PTPRM TLR3 ALOX5AP IQCK ARHGEF4 ARMCX2 ROPN1L TMEM106A ADAMTS10 ASRGL1 SH2D3C FAM111A C19orf81 HERC6 CHRNA6 E2F1 CCNJL ZDHHC11 TNFAIP2 BCAS4 KCNN4 PTPRS NUDT17 RIMS1 EFNB1 KCNK6 CHST3 MPV17L MLPH NUDT7 ADGRL1 NFATC2 EVI2A RAB40A RNF121 MAF CYP2D7 DPF1 EFNA2 RAB3B GNAL C1QTNF1 OCIAD2 ABTB2 FEN1 DNAJC12 OTOGL BACH2 MMP19 DNAJC5G DPF3 SLC12A6 ITSN1 HID1 IFITM2 ANO2 DRAXIN TERT ST3GAL5 ACOX2 CCDC68 N4BP2L1 ADRB1 CLIC2 TMEM200C SPAG1 S100A3 IGSF8 ENPP1 EHHADH PLAC8 SAMD14 ECHDC3 GREB1L LRRC17 GREM1 ST8SIA4 JDP2 LYPD1 PMEPA1 DNAAF11 DRC7 ZNF516 GPRIN1 ZNF185 IQGAP3 KCNG1 KCNMA1 FAM110D SAT1 TRIM54 MYLK FLT4 ARHGDIG CMKLR1 EXOC3L1 SYP PKP1 ACSS1 ACE ZC3H6 ROBO1 AQP1 SH3BP5 DLG5 GNA14 TSPAN13 NUTM2A PLD1 CXADR GGT7 APOBEC3D SYTL1 CCDC13 STK32C MN1 CARD11 SPRY3 FBXL16 TSC22D1 FSBP THSD1 ABLIM3 CEACAM1 CD53 NTN1 S100A4 CD83 PTPRE CALCOCO1 GDPD5 CEBPD LCN6 GJC2 GTF2IRD2B YIPF5 SERPINE1 LRP1 KLF8 ABRAXAS1 BTG2 CD33 TNNT1 SKA1 TFAP2E CES4A MLANA ZNF253 GOLGA7B JUNB IL6 NIPAL3 CFI TPD52L1 AQP3 HSPB8 RANGAP1 PLXNA4 CAP2 EPHA5 SOX17 H2BC21 P3H2 IRF2BPL PLOD2 HOXA4 FCN3 GABBR1 IRS2 STARD8 TRERF1 HOXB8 SLC6A15 ABCA1 NR5A2 PLEKHA2 RUNX1 CARMIL1 DEPTOR ZNF462 UCN OAS1 PPP1R16B KRT7 CKS2 HBQ1 MATK SYNGR1 SLC4A3 NINL FRMD3 DGKA TRIM69 MGAT5B H2AC11 SNRPN PHLDB2 RNF212 GSN CHSY3 C3orf18 SELPLG TFEC SMAD6 RBP5 TMEM273 NRG1 MINDY4 LITAF SDC2 KIF19 MST1 LRRCC1 PTPRU ORAI3 MYO7B SCARA3 EDA2R CA13 GDPGP1 ANG VWCE WRAP53 MOV10L1 MYADM DBF4B FGF5 LRRC8E EMP2 FBLN7 SULT1E1 CMKLR2 IRF6 PTK7 CENPI CDH4 SLC7A11 MMP1 MELTF MAPRE3 DEPDC7 FAM89A PTGS2 ZNF519 SYNE3 FILIP1 EVA1A NOTCH4 NT5E RSPO3 TRPC4 PCSK9 HBEGF UNC13A CPS1 SLC22A23 ELL2 SHC3 SLC52A3 LTBP2 IFIT3 SLC35G1 ITGA10 FER1L6 DZIP1L TMEM121B LRATD2 AMTN CERT1 SDC3 HYAL3 ZNF785 SARM1 MFAP2 WNT2B ALPK3 TP53INP1 DNASE1L3 ASPNAT AOX1 KIF12 DLL1 SLC29A4 STC1 MB21D2 HDAC9 GPAT2 CD59 TOX ARHGAP27 TMTC2 NEXN SPC25 BRSK2 IL6R HLA-E KAT2B FTCDNL1 EIF4EBP3 DGAT2 SLC9A7 HOXA13 C21orf91 EXO1 FIGN CDH2 LRCH2 RAET1E PCDHGA12 CIMAP1B FBLL1 NOSTRIN MGARP ITGA1 FMOD RHPN2 CLU NDRG3 S100A1 POSTN FAM163A KCNMB4 TCF7L1 SLC2A10 S100A6 CDKN1C ARHGEF37 IFIH1 WNT9A LEPR POPDC3 KANK3 DHRS9 USHBP1 PLPPR3 RTN4 ATP8A1 ACER2 PLPP4 CPXM1 FOXO3 CRNN UBD MMP10 SLC45A4 KLF2 SHROOM4 TSC22D3 ARL9 EBI3 MYO1B GPRC5D DPP4 MT1G SNX32 PCDHGA10 APOL4 ZCCHC2 PTPRR LGALS9 GPR132 LYZ RELN VWDE GPR17 DTX4 WNK4 AKR1C2 F11R IGSF23 CDC20 RGS7 A4GALT TNFRSF19 C2CD4C BLK SQOR CAND2 CPNE7 NSG1 UNC13D C12orf75 TMEM150C ZNF594 ITM2B SEMA6D SPRY4 CYP27A1 RTN4R INSYN2B STK26 TCN2 ZNF219 GIMAP5 SMKR1 NID1 NOVA2 ZBTB46 EPN3 ALS2CL ITGB3 TNFRSF14 HEG1 ALDH1A1 ARMH4 LAMC2 RENBP GCH1 BEGAIN PFKFB3 PKP2 ABCB1 BCKDHB GADD45B DOCK11 KREMEN1 LGALS3 ICAM1 ZCCHC18 TOX2 RASL10A H2AC20 MAFB SORL1 BMERB1 IL33 PLA2G6 ANK1 ELFN2 SLC27A3 CYYR1 ST6GALNAC1 SECTM1 TEK NID2 SPNS2 TLR1 DYSF DNAJC22 ABCA6 NUDT6 SLC1A5 GCOM1 DENND2D ST8SIA6 VSIG1 CD109 EPCAM FZD3 ECM1 GP6 CACNA2D2 LPCAT1 WNT7A SCUBE1 PCSK5 HAS3 DHRS2 UBA7 VSIR GDF6 MATCAP2 BATF2 ST6GALNAC3 HCRTR1 CDH12 SDR42E1 ARHGAP32 RAPGEF5 GLDC TTC39A MEST CAMK1D TNFRSF12A EHBP1L1 TSPAN7 FOS CD70 RASA4 MT1A AUTS2 KAZN TPBG DLC1 CCDC152 TMEM240 LGALS3BP SHC2 HLA-B SEMA3B SLIT3 GLIS1 UBE2L6 MGAT4A TSPAN1 PLA1A PLA2G5 MYCBPAP KLHDC1 ATOH8 SAPCD2 GALNT16 CPE ARHGEF16 SIAE PRSS3 KDR SAMD9 ALDH1A2 HOXB9 CCDC85A NEGR1 ABCG2 NUPR1 GPR85 SOX13 CLCN4 AMH NCOA2 SRRM3 ANGPTL4 CCDC74A FLT3LG RNASE1 CCDC81 CCDC136 KLF4 ZFP36 DIP2C SLC7A5 S1PR4 POFUT2 SFMBT1 LARGE1 CTSH CFAP161 WDR62 RCOR2 CNTNAP3 LRRTM2 ADAMTS9 PINLYP BCL2L12 SLC8A1 NAALADL2 LMO7 SH3BP4 P2RY1 PSMC3IP ROBO2 SH2D4A TSPAN12 DMD CYP2B6 STAMBPL1 EFNB3 TTLL11 ABI3 RAB11FIP1 HOXA3 ISOC1 SPRY1 TMEM140 LOXL4 MUC1 CFB KCNG3 CCL20 CKB MERTK PSMB10 SCAMP5 EPB41L4B LMCD1 EFR3B TNFSF15 CTSS MSX2 MCTP1 BST1 QPCT XG FBLN5 ANKRD44 AMN RP1L1 MEF2A MYOM2 BFSP1 FGFR3 RHPN1 GBX2 CALML4 P4HA3 TNFSF10 KIF26B CECR2 DTX3L RIMS2 RND1 EMILIN3 POPDC1 CCDC134 LRRC61 GIMAP1 MATN3 SGK1 PROS1 MAL2 NT5DC2 CFD ZC4H2 ASB13 ARL11 FAM110A DDX60L RAB3IL1 SPMIP8 CHST15 NEDD4L CASP8 CD47 COL4A1 TTLL7 RAI2 THBD COL12A1 CHPF MME SSPN PPFIA3 SPTLC2 NEB FGFR4 ABCC3 BEX1 CCBE1 CEP72 DACT3 PLCL2 SEZ6L2 FOXL1 CYP3A5 SNAI1 AHRR AFAP1L1 VWA1 ARSG TLE2 CDC45

Column: 18_2022_4355_MOESM3_ESM.xlsx-CCM3neg_co-cult_vs_mono-cult-Significantly_deregulated_genes_CCM3_negative_in_co-culture_vs_CCM3_negative_in_mono-culture
Caption: Supplementary file3 (XLSX 764 KB)
Genes (98): ATG9B NRROS CRP VCAN F2RL3 COL12A1 NEGR1 PIM1 CYP27A1 CLIC3 CYP27C1 EVI2B PTGS2 P2RY6 RSPO3 FZD8 CHST1 FN1 GABBR2 SPOCK1 FOS MYOM3 ALDH1A1 SAPCD1 TM4SF18 RGS5 SLC6A9 S1PR3 LDLRAD2 APCDD1L DAW1 ATF3 BST2 MAP2 COL5A1 GDF6 SEMA3C NACAD FAM174B JDP2 CDH4 ANGPTL4 IGFBP5 NNAT CSF3 ZNF587B DUSP1 ADAMTS18 POSTN HTR1D NRCAM PLCXD3 SDC2 H2BC5 NR2F1 LYPD1 PCDH7 CARD11 ROBO1 FLT4 DTX4 PAK1 LCN6 NDN TAGLN ATP8A1 LRRC17 ALPK3 CDH11 PIEZO2 CADM3 ANGPT2 SLC12A2 SHC2 CYBA CXCL3 ABCC6 CHAC1 SULT1E1 FOSB PTK7 FBLN5 IL6 MFAP2 LAMB3 NR4A2 PHGDH RASGRP3 TENM3 HLX ADAMTS4 TFRC ID1 CDH2 LRRTM2 TSPAN12 AOX1 TNFSF15

Column: 18_2022_4355_MOESM3_ESM.xlsx-CCM3neg_co-cult_vs_mono-cult-Unnamed_10
Caption: Supplementary file3 (XLSX 764 KB)
Genes (97): PIEZO2 CDH4 S1PR3 LDLRAD2 MFAP2 TM4SF18 PCDH7 MYOM3 F2RL3 FN1 FOSB PTGS2 EVI2B PHGDH ALPK3 FAM174B IL6 VCAN LCN6 TFRC FLT4 SEMA3C LYPD1 CDH2 RASGRP3 CSF3 ATG9B PLCXD3 NRROS P2RY6 LRRC17 HLX TNFSF15 SLC12A2 RSPO3 AOX1 CYP27C1 NACAD GDF6 NEGR1 ABCC6 ANGPTL4 SAPCD1 ADAMTS4 GABBR2 CHST1 LRRTM2 RGS5 CHAC1 SPOCK1 TENM3 PIM1 ANGPT2 NR4A2 POSTN CRP FOS CDH11 NR2F1 CLIC3 SLC6A9 ATP8A1 H2BC5 MAP2 LAMB3 PTK7 CYBA DAW1 ZNF587B CXCL3 DTX4 FBLN5 PAK1 TSPAN12 APCDD1L SDC2 NRCAM ALDH1A1 NNAT TAGLN HTR1D ADAMTS18 DUSP1 BST2 JDP2 COL5A1 SHC2 SULT1E1 NDN CYP27A1 FZD8 CADM3 COL12A1 ATF3 IGFBP5 CARD11 ROBO1

Column: 18_2022_4355_MOESM3_ESM.xlsx-CCM3pos_co-cult_vs_mono-cult-Significantly_deregulated_genes_CCM3_positive_in_co-culture_vs_CCM3_positive_in_mono-culture
Caption: Supplementary file3 (XLSX 764 KB)
Genes (285): CPXM1 RNF150 CD69 ZMAT1 SLC6A9 PROX2 LYPD1 SGPP2 MGP SULF1 CELSR3 ADAMTS13 ARHGAP28 CADM3 DIRAS3 NOXA1 CX3CL1 SCNN1D F3 LIMCH1 TCEANC GPR85 WDR27 GABBR1 PLA2G5 VWCE LURAP1L POSTN GREM1 EGR1 CLEC2D AMT BTK SERPIND1 GIMAP5 CRYGS FAM227A RAPGEF4 LSMEM1 NFKBIZ SLC30A3 SMCO3 CLDN14 TCP11L2 TMEM37 CCDC17 CEND1 CREBRF ANGPTL4 BIRC3 PTP4A3 LRRIQ1 ZGLP1 CLIC3 TNR ICAM5 GOLGA8B LRRCC1 TTLL3 KRT15 VWF APLN PDE6B CORIN CAPS CTHRC1 PROX1 PRRT2 HSPB6 KRT19 IL3RA C6orf141 CLU HLA-B NFATC2 CCL7 PTX3 SPNS2 MARCHF4 ATF3 WNK4 CDH11 FOSB MS4A6A CCDC146 TMPRSS13 IGFBP1 ACBD6 CXCL8 CCL2 DUSP4 SEC31B TRO GALNT15 VCAN LMOD1 LCA5 PKP2 SULT1C4 SRPK3 NRG4 CABP4 RIMS2 PKD1L1 AKAP9 TBX19 CRISPLD1 ISL1 ODAD4 CTSS DDX60 PGGHG PAPLN TSHZ3 ARHGEF6 UBD CARD14 TNFSF10 PDK4 PTGS2 TET1 CPT1B HAPLN3 MAF IFIH1 RENBP DAPK2 OR2I1 GRIK5 DHRS9 RGS5 ALPK3 ZNF518A LTB4R2 TMEM273 CCDC78 CARD11 NSG1 L3MBTL1 NEIL1 DHRS2 SLC9A3 CHAC1 SLC40A1 CORO6 EBI3 ACRBP SNAI2 FAM221A YPEL1 CLDN10 HSD11B1 ABCA6 KRTCAP3 PCSK4 LPAR1 PEG10 AK8 TSSK4 ROBO2 HAAO TNFSF4 ENO4 LDLRAD2 RHPN1 SELE ID1 MST1 ADAMTS18 PDE7B ADM2 MFSD2A CD200 CPA4 SLC24A5 NUAK2 N4BP2L1 ICAM1 ADCY4 UBAP1L CXCL2 TNFAIP3 COX7A1 RND1 FAM222A CYP26B1 SAPCD1 PPP2R2C ZNF471 LENG8 CXCL3 C6orf132 JDP2 FMNL1 TRIM54 APOL3 MOV10L1 CCDC190 ANO2 NPR1 TMOD1 MXRA8 NNAT EDNRB ZSWIM5 SPRY3 EGFL8 CDHR1 VCAM1 NR4A2 FOS TCIM IGFBP3 GSDMB PTGIS TLR3 SCHIP1 BRME1 NPIPB11 IGFBP5 TNFRSF9 IFI44L SEMA3B ENTREP1 PKHD1L1 SEPTIN4 VNN1 S100A1 BMF ZFP36 DNAJC5G ACE GNRH1 PTPRCAP APCDD1L JMJD7-PLA2G4B NCOA7 BST2 SALL4 KLF4 JAK3 TECTA KRT80 SCART1 HSF4 CDRT4 ATP8A1 PRICKLE1 ZNF525 GOLGA8K C1QTNF1 AGER ACKR1 GPR4 ABCA9 CAP2 FILIP1 SLC7A8 ANKFN1 GDF6 PLEKHH2 SGCE TMEM117 ITGB1BP2 GSAP PSMB9 IRF6 C2CD4A SEMA3G TMPRSS5 ABCA8 HCRTR1 OPLAH MYO15B GDPD3 CDH4 BAALC IFI27 RGS4 SEMA6D CCDC188 APBB3 TTC39A ITGA10 LTB4R

Column: 18_2022_4355_MOESM3_ESM.xlsx-CCM3pos_co-cult_vs_mono-cult-Unnamed_10
Caption: Supplementary file3 (XLSX 764 KB)
Genes (285): CLIC3 LDLRAD2 MS4A6A CARD11 MXRA8 LENG8 APOL3 LSMEM1 IGFBP1 TSSK4 FMNL1 TCIM ANKFN1 IFIH1 GSDMB PGGHG VWF NOXA1 AGER NCOA7 LPAR1 ZNF117 GSAP FAM222A SALL4 JMJD7-PLA2G4B FILIP1 LTB4R CLDN14 HAAO NNAT HSD11B1 VWCE PTP4A3 PKP2 HLA-B FOS ABCA9 APLN ZSWIM5 TBX19 FOSB PRRT2 PAPLN DUSP4 TMPRSS5 CCDC146 SLC7A8 PTGIS GPR85 IRF6 IGFBP5 EDNRB PPP2R2C NSG1 PTGS2 ICAM5 SLC30A3 CADM3 HCRTR1 VCAM1 IGFBP3 GOLGA8B CYP2D7 KRT15 TSHZ3 GNRH1 JAK3 CARD14 CEND1 CXCL3 PKD1L1 ICAM1 RHPN1 APBB3 CLDN10 CAP2 TMEM117 GIMAP5 ZFP36 IFI27 GABBR1 SAPCD1 ADAMTS13 RGS5 TNFAIP3 BMF SULF1 ENO4 GPR4 SRPK3 SLC40A1 PRICKLE1 ACRBP ATP8A1 TLR3 F3 CORO6 CXCL2 TET1 ABCA6 SEC31B N4BP2L1 TRO SLC6A9 CLU MFSD2A NR4A2 CDH11 PLEKHH2 PCSK4 POSTN TNFRSF9 SGCE MARCHF4 ITGA10 ATF3 DIRAS3 CORIN SEMA6D CD200 SCNN1D TMEM273 WDR27 YPEL1 ZGLP1 RNF150 SEMA3G DHRS9 CRYGS CDH4 GOLGA8K ARHGEF6 CYP26B1 CXCL8 ZMAT1 GREM1 ROBO2 UBD L3MBTL1 CX3CL1 PTX3 DHRS2 C2CD4A ACBD6 TMOD1 TECTA RGS4 WNK4 ANO2 SERPIND1 HAPLN3 CCDC78 NPIPB11 SMCO3 VCAN SGPP2 C6orf132 CPXM1 EGR1 LMOD1 PROX2 SPNS2 PDE6B PEG10 CAPS EGFL8 SLC24A5 MGP LIMCH1 CD69 SLC9A3 PROX1 BST2 GDPD3 DNAJC5G NEIL1 CHAC1 CCDC188 ZNF525 ENTREP1 C1QTNF1 LTB4R2 CDRT4 BRME1 CTHRC1 FAM221A JDP2 ITGB1BP2 HSPB6 S100A1 ANGPTL4 EBI3 SELE TCEANC IFI44L CRISPLD1 ARHGAP28 ACKR1 BTK AKAP9 ZNF518A ADCY4 GDF6 SNAI2 SCART1 HSF4 ADM2 AK8 APCDD1L PLA2G5 UBAP1L TNFSF4 KRT19 KLF4 PDE7B SPRY3 IL3RA LURAP1L MST1 NPR1 BAALC RND1 LRRIQ1 TMPRSS13 OPLAH ZNF471 TNFSF10 FAM227A TTLL3 OR2I1 MOV10L1 RENBP CCL7 TTC39A ADAMTS18 CPA4 NUAK2 LCA5 MAF KRT80 NRG4 SULT1C4 GRIK5 AMT PDK4 CELSR3 TCP11L2 ALPK3 ABCA8 CTSS DDX60 RAPGEF4 CCDC190 NFKBIZ COX7A1 SCHIP1 SEMA3B CLEC2D PSMB9 MYO15B BIRC3 CCL2 ODAD4 C6orf141 ISL1 KRTCAP3 VNN1 LRRCC1 CABP4 PTPRCAP CREBRF CPT1B DAPK2 GALNT15 ACE RIMS2 TRIM54 CDHR1 PKHD1L1 CCDC17 LYPD1 TMEM37 TNR NFATC2
